Paper: PMC11149455
Gene lists read by software from the paper's tables and supplementary files (Rummagene). Names were converted to human gene symbols, whatever the organism studied; row order is not kept.

Column: v319.xml-TABLE_1-Gene
Genes (14): BBS1, CLRN1, DHDDS, PDE6A, PDE6B, PROM1, PRPF31, PRPH2, RP1, RP2, SCAPER, TULP1, USH1C, USH2A
